Source: Rummagene, which extracts columns of genes from supplementary tables. Genes are given as human symbols even where the study used another organism, and not in the table's order.

Genes (17): A1CF ADA2 ARHGAP9 CD52 CDX2 DEFB1 FGL2 FYB1 GBP2 HLA-DOA HLA-DPA1 HLA-DQA1 IL18BP KLK6 PHGR1 SQLE TRIM22
Column: Table1.XLS-Table_1_Distinct1_genes_84433-Distinct_genes_intersect_cluster_1_cluster_2_v_s_cluster_1_cluster_3
Caption: Click here for additional data file

Genes (201): A2M ABCA8 ACTA2 ACTC1 ACTG2 ADAMTS1 ADGRL2 AEBP1 AGTR1 AHNAK2 AKAP12 ALDH1A3 ANTXR1 APOD AQP1 ARMCX1 ARMCX2 BEX3 BRI3BP C14orf132 CALD1 CAP2 CAV1 CAVIN1 CAVIN3 CBLN2 CCDC9B CCN2 CCN3 CDC25A CDC45 CDH11 CDO1 CDT1 CLEC14A CLIC4 COL10A1 COL3A1 COL4A2 COL6A3 COL8A1 CPE CPED1 CRIP2 CRYAB CSRP1 CSRP2 CTSF CYBRD1 DACT1 DACT3 DENND1A DEPP1 DIO2 DKK3 DPYSL3 E2F2 ECM2 EDNRA EFEMP1 EFHD1 ELN ELOVL4 EPHA3 FBLN5 FERMT2 FEZ1 FLNC FNDC5 FOXF2 FRMD6 FSTL1 FYB1 FZD4 GASK1B GEM GJA1 GLRB GNG11 GPX8 GREM1 GSN HACD1 HDGFL3 HEYL HLA-DOA HLA-DPA1 HLA-DQA1 HOPX HROB HSPA2 HSPB2 HSPB8 HTR2B HTRA1 IGFBP3 IGFBP6 IGFBP7 INMT INSYN1 ISLR ISM1 KCNJ8 KLHL42 LAMB2 LARP6 LAYN LEPR LGALS1 LHFPL6 LOXL4 LPAR1 LPP LRP8 LRRC32 LUM MEOX2 MGP MID2 MKX MN1 MOXD1 MSRB3 MXRA7 MYADM MYH11 MYL9 MYLK MYOM1 NACAD NR2F1 NR2F2 NREP NRXN3 OGN OLFM1 OMD PALLD PBK PCDH18 PDGFC PDGFRB PDGFRL PDK4 PDLIM3 PDZRN3 PHLDB2 PKD2 PLN PLPP1 PLSCR4 POC1A PPP1R14A PRKD1 PRSS23 PSAT1 PTPRM RAB23 RBPMS2 RERG RHOB RRM2 S1PR3 SCRG1 SELENOM SERPINE2 SFRP2 SFRP4 SGCE SLC24A3 SLCO2A1 SMOC2 SOX15 SPARC SPARCL1 SPOCK1 SPON1 SSPN SVIL SYNC SYNM SYNPO2 TAGLN TCEAL3 TCF4 TEK TGFB3 THBS1 THBS2 THBS4 TIMP2 TMEM47 TPM1 TPM2 TSPAN9 TUBB6 TYRP1 VCAN VIP VLDLR ZNF521
Column: Table1.XLS-Table_1_Distinct1_genes_84433-Distinct_genes_intersect_cluster_2_cluster_3_v_s_cluster_1_cluster_2
Caption: Click here for additional data file

Genes (110): ACP5 ADAMDEC1 AKR1C2 APOBEC3G APOL3 BATF2 C1QA C1QB C1QC CAMK1G CASP1 CCL5 CD2 CD247 CD300LF CD38 CD3D CD6 CD7 CD74 CD86 CD8A CIITA CRABP2 CST7 CXCL10 CXCL11 CXCL9 CXCR6 EPSTI1 FCER1G FYB1 GAD1 GBP1 GBP4 GBP5 GNLY GUCY2C GZMA GZMB GZMH HCST HLA-DMA HLA-DOA HLA-DPA1 HLA-DPB1 HLA-DQA1 HLA-DQB1 HLA-DRB3 HLA-DRB4 ICOS IFI30 IFI35 IFITM1 IFNG IGSF6 IL12RB1 IL18RAP IL21R IL2RA IL2RB IL32 IL4I1 IRF1 ITGAL ITGB7 ITK JAK2 KIR2DL3 KIR2DL4 KLRD1 KRT7 LAG3 LAMP3 LAP3 LILRB4 MAP4K1 MMP25 MUC20 MZB1 NFS1 NKG7 OAS2 ONECUT2 PFN2 PIM2 PLA2G7 PLAAT4 PLEK PRF1 PROM2 PSMB9 PTPN22 SAMD9L SIGLEC10 SLAMF8 SNX10 SOCS1 STAT1 STX11 TAP1 TAP2 TLR8 TNFSF13B TPD52L1 TYMP UBD UBE2L6 WARS1 ZNF683
Column: Table1.XLS-Table_1_Distinct1_genes_84433-Distinct_genes_intersect_cluster_3_cluster_2_v_s_cluster_1_cluster_3
Caption: Click here for additional data file

Paper: PMC8264374
